Paper: PMC9330219 (part 7 of 7)
Source: Rummagene, which extracts columns of genes from supplementary tables. Genes are given as human symbols even where the study used another organism, and not in the table's order.

Column: DataSheet2.xlsx-Table_S8-Unnamed_6
Caption: Click here for additional data file
Genes (887): GPRIN2, ISOC2, DBNDD1, EEIG1, LPCAT4, AKR1B10, ANXA6, NR0B1, BRCA1, TMC5, ULK2, FAM107B, CDV3, AHNAK, AURKAIP1, REPS1, GALNT10, ATAD2, TCEA1, RABGAP1L, THAP12, TNFAIP3, GSDME, ATP13A3, SLC19A1, TFPI, SINHCAF, VRK2, RTKN, ARPP19, GREM1, TMEM132A, NIPAL3, CASP8, LDLR, CLSPN, BMAL2, NCR3LG1, CARS1, MXI1, HDGFL3, VMA21, CYB5A, GLS, CGAS, OXSR1, MAFF, AMIGO2, LACC1, PDIA6, SREBF1, PMAIP1, SLC38A12, TMEM230, RRM2B, SDC1, CCDC86, EPM2AIP1, TMEM40, U2AF2, PPP1R3G, PGP, DNAAF9, RIOK3, CFAP251, LGALS3BP, IRAK1, FBXL19, CALR, EXPH5, WNK2, CRNKL1, NDRG1, SPG11, OTUD4, WDR54, GLCE, CBR1, CEBPG, SLC25A5, SLC1A5, SLC39A14, DUSP4, PARP4, LTBP4, COL12A1, NIFK, GMDS, CDC42EP4, DDOST, MYBL1, TLN2, MYO10, RNF14, AKT3, MTHFD2, SURF4, HDAC9, NABP1, MTMR1, MORC4, ZNF280C, IL6ST, RPL8, GADD45A, TES, SH2D5, KIF20A, GNL2, FZR1, LPGAT1, FZD2, SLC25A37, RIT1, NBR1, VLDLR, PSMC5, KIRREL3, RELA, ZC3HAV1L, PPFIBP1, ACSS1, FBXO27, ANAPC2, IER5L, SHTN1, DNM1, CSF1, RNF26, THRA, SACS, CLIC4, CDK6, NNMT, ARSJ, USP31, ERO1A, WDR4, NOP58, APEX2, HSPA1A, SPATS2L, N4BP2, SLC1A4, PLK1, GXYLT1, ABCA1, AP4E1, KDM4B, ALAD, FOXO3, ALKBH2, THSD1, LDHB, PLIN2, ADRM1, AGFG2, PPM1G, ARID3B, SLC31A1, FKBP4, ELFN2, RHPN1, PRKCD, EPRS1, PHLDA1, ASS1, UACA, PSMB9, NDUFAF3, RPL13A, SLC25A16, PC, ULK1, PRAME, DDX21, BRMS1, LSS, PTPRM, ATG101, DUSP3, C6orf62, GRPEL2, SEMA3A, ATP5MF, NRARP, ADCK2, SLCO2B1, RPRD2, SMURF2, SSU72, SPACA6, GALK1, CAVIN1, RECQL4, KCNF1, MPST, NARS1, COMMD6, CSTF3, PLEKHG4, CD59, ADPRHL1, FTCDNL1, HHIPL2, PSMB6, DCAF17, ZNF655, SLC4A4, CFLAR, TRMT2A, EIF4A1, TROAP, ZNF185, SH3PXD2A, ANXA4, NABP2, SSR3, CALCOCO2, SLC26A6, DUSP8, SFRP1, SEC22B, VAV2, UXT, GSE1, RBM27, CD82, MYL6B, VPS37B, FHL1, CORO1C, ZNF618, JAKMIP3, CHD3, KLHL21, CCNF, MRPL12, DDX23, NIBAN1, TPM4, SLC25A6, BNIP3, RASAL2, LARS1, STAT3, DSTN, PEMT, PCYOX1, EHD3, CAV1, DHX37, USP36, CLDND1, MIDN, TUBB4A, SKIC2, CAMSAP2, MAGED1, HSPA5, ATP9A, GART, FAM81A, NLGN2, GTPBP4, CDC25B, FLOT2, SLC2A1, AIFM1, UBTD1, PRPF40A, CEP68, MAP2K7, PALLD, DUSP5, EHMT2, BRD3, ADRB2, ILRUN, TNC, ASPNAT, NEK2, RAP2B, DENND4A, SLC29A2, STARD8, PAQR5, RAB29, TMED3, ARHGAP29, CXCL2, DDB2, DDX18, IFITM2, HK2, TJP1, PRKAB2, TLE1, PAWR, FGFR4, MUC13, MYO1B, SLC39A7, HPCAL1, CENPA, SLC35F5, HEG1, FADS2, PPIA, PFN2, COL6A1, SYNM, ALDH3A1, SERINC1, CFAP157, SHOC2, EIF3G, EPHB2, ID3, COASY, MRPL14, UBE2S, TIPARP, IFNAR1, VPS36, THBS1, MAPK1IP1L, LRP5, IMP4, BIRC5, EIF3M, MAN2B1, HKDC1, UCP2, PNMA1, ARFRP1, MVK, ATF3, IRF2BP2, TRIM25, PSAT1, ANKRD36, LIN7C, CAST, CDCA3, PLPP3, MRPL28, CD320, PLEKHA2, ITM2C, NUMBL, YBX3, SLFN5, KIF2C, SYNCRIP, PPL, IGSF8, SLC16A3, MEX3C, FUS, CLU, XYLT2, SERPINE1, TMEM109, RRM2, AURKA, PGGHG, SPAG5, KHSRP, KYNU, TOP1, PLCB4, FASN, CEP135, PNKD, PLOD1, GSDMD, NOSIP, PGRMC1, GEMIN6, TRAPPC9, TXNDC5, SFN, TGFBR2, RAP1B, ZNF460, AHNAK2, B4GAT1, RIPK4, LSM2, BASP1, STAG2, PTBP1, SLC7A11, MZT2B, EZR, MEAF6, MRPL36, CYC1, TUBA1A, PGM1, EPG5, RNF157, PCK2, PDIA4, CRELD2, CDCA8, SLC25A24, PFKM, ANK1, RGS3, SOD2, VEZT, GPHRB, AMDHD2, XPNPEP3, BRI3, AKR1C3, SBDS, AMPD3, ARRDC3, SCPEP1, BOP1, ATP5F1A, DCAKD, OLFML2B, FDPS, MRPS26, SFR1, IGF2BP3, PROSER2, CNPPD1, JUN, PEPD, SLC61A1, WARS1, HNF1B, ADAM22, TRAF1, KLF6, RRAD, EIF5A, MIB2, AR, SIPA1, SLC71A2, SESN2, NCF2, KDM3A, GFPT2, C1orf198, FAS, ARL4C, RRM1, MLF2, GTF2H3, FOXD1, LAMA5, PCNX4, SAT1, RRN3, PLK3, F2RL2, MPC2, SLC2A6, SLC30A1, PRKAB1, HSPG2, TCP11L1, SUN2, NUDCD1, DNAJB6, RSL24D1, MRC2, NUDC, RFX5, CHD5, FAM89A, ADGRE1, MT-ND6, NR2C1, SF3A2, NID2, AKR1C2, BLMH, ORMDL3, CNTNAP3, ACBD3, MSANTD3, PPM1D, CTSL, PFN1, LMNB2, STC2, AHCYL1, IMMT, SLC7A1, IMPACT, TPCN1, GALNT18, SEC31A, ETS1, NIPSNAP1, LRFN1, ANKRD33B, NPTXR, STXBP3, NEDD4L, KLHL9, EREG, THEM6, SLIT3, PLCXD2, GAA, DHCR24, PPIB, SLC6A6, CADM4, BTBD19, STX4, FZD6, KCNAB2, CHML, RLIM, IRAK2, SMO, IRS2, MEGF6, ZBTB21, TAX1BP1, RPS3, ODC1, DMAC2, DMPK, ERGIC1, MTURN, ABCC10, SCD, MT-ND4, NHLRC2, STARD13, ERGIC3, CDKN1A, FAR1, ENO1, HMGA2, FLNB, PFDN6, CCN1, ABL2, KIF3A, GTSE1, DCBLD2, STMN3, PIF1, PTPRS, NDUFS2, OGT, RPS15A, HERC2, NR2F6, POLR3H, KPNA2, ACAT2, AREG, C20orf96, DTYMK, SACK1H, ENC1, CALM3, IGFBP4, OAZ2, BCR, MICOS13, CHST12, GMPPB, AKR1B15, TMEM87B, ADAMTS1, ERRFI1, ZDHHC18, PPM1H, CD38, OSBPL9, RNPS1, H4C9, BNIP3L, GLUD1, RNF145, BCOR, DDX5, MET, SVEP1, PRSS23, PIDD1, NDRG3, VIM, POLR3A, CDC20, PDE12, PTPA, KIAA0930, RBMS1, TLE3, C19orf53, MYO18A, TM4SF1, KRT18, AP3B1, CHMP6, ERBIN, SAPCD2, CBX5, MEAK7, HSD17B14, UHMK1, PSMD3, TKT, PEG10, FAABTP, GOLGA8B, CENPX, GPC1, DENND5A, DNPH1, GPRC5B, SNPH, ENTPD7, ATP6AP1, PSPC1, DHCR7, MTX3, TUBB4B, CPSF1, EDIL3, PDK1, ARHGEF4, STPG1, FKBP8, CDKN2C, EFHD2, COL13A1, TP53INP1, RRBP1, NUP107, MISP, CD24, MARCKS, ETV4, NOTCH2, JUND, SAV1, PCID2, TNFRSF1A, CDT1, APP, QRSL1, VGF, MKI67, FRMD6, APOL6, GNAI3, OSBPL8, DSG2, SHANK2, ZNF692, FYTTD1, GLO1, TMEM147, TGFBR1, TMEM185B, ARHGAP18, SGMS2, PREX1, SMARCA1, UAP1, ALOXE3, MXD3, KLF7, SLC33A2, MARVELD1, PYGL, DUSP1, PDCD4, RHOV, RNF149, AK4, PTGES, MLPH, STK17A, SMAD6, CRIP2, RPL17, HEXIM1, TMUB2, EOGT, GMFB, CITED4, UBE2M, PAF1, RAB11FIP2, SLC45A4, FCHO1, EPB41L1, PAFAH1B2, NAA10, GSN, CLIP1, ZNF518A, BZW1, BLOC1S2, SAMD4A, IL11, SLCO1B3, HES4, COPB1, IRS1, ROBO1, SCRN2, ACACA, TP53BP2, PXDN, PPP1R15A, MAP4K3, TXNDC9, EEA1, ID1, WASF2, TNFAIP1, PSRC1, IGF2BP1, PTTG1, STX10, GALNT9, PLOD2, ABCA2, TOM1, AKT2, XIAP, PTX3, PCNA, ADM2, HSD17B10, CD99L2, CREB3L2, PHLPP1, TDP2, ANXA1, TMEM165, MANF, PECR, NAV3, DNHD1, ACOT9, PSME2, NOL9, ATL3, ZNF789, FBXO30, SIPA1L2, ATP2B4, MDM2, BBC3, P4HA1, KLF5, PTBP3, DGKA, EXOC4, PLEKHM1, CASC3, AFDN, NTN4, HSPB1, BAG3, GET3, BLTP3A, GSTM4, ARHGEF39, ABHD4, BNC1, LAMB1, TNRC18, COL18A1, CREB5, H2BC12, FBLN1, PLEKHH3, FBXO3, SEMA6B, SYNGR3, PHGDH, MYADM, FGD6, CNTNAP3B, BTBD1, IGFBP3, LAMB3, ELF1, LSM10, CYB5R1, PTMS, EBPL, MT-ATP6, KLF13, HSPA8, CD55, ANTXR2, TUG1, TUBG1, RTF2, LGR4, TTC19, KIAA0319, MRPL55, BEX3, G6PD, BCL2L12, ACADVL, NAV1, OGFRL1, MSI2, SCARA3, UFM1, TIMM13, EPS15, UGDH, BTG2, WNT3, CAMK1D, NME4, SLC25A11, PABPC1, NOTCH3, OGA, TIPE1, LNPEP, REPIN1, OPN3, APEH, TBC1D8, FSTL3, CYP4F11, SLC16A9, VSIR, NR1D2, STYX, RANGAP1, SFT2D2, LAMB2, DDX60L, CPM, OBSCN, WFS1, CDH4, SGK1, TRIO, EBP, MINK1, MRPS34, MTA2, POLR2I, TPD52L2, U2SURP, HIP1R, XBP1, SETD7, BUB3, PRCP, GPAA1, RUNX1, SACK1D, IVNS1ABP, CLPTM1, EMC9, TECR, CCNB1, THOP1, GPS1, RRP12, MAN2A1, HPRT1, TGFBR3, NEDD4, JMJD8, ACSS2, DCAF16, ENTPD5
